Source: Rummagene, which extracts columns of genes from supplementary tables. Genes are given as human symbols even where the study used another organism, and not in the table's order.

Genes (26): AATF, ARID1B, ATF3, ATF4, BTF3, DMRT1, E2F1, E2F5, ELOA, FOXO1, GTF2H4, HSF4, IRF9, KLF10, MYC, NFIA, NFYC, NKX6-2, OLIG1, PBX3, RUNX3, SP1, TBX3, TFB2M, YBX1, ZEB1
Column: 1471-2164-11-365.nxml--Unnamed_2
Caption: were associated with genes that exhibit differential expression in the time series. We find **3**  Differentially expressed genes of transcription factors (TF) and over-representation (over-rep) of TF binding sequences within each gene clusterTF over-repE2F1FOXO1ATF4MYCSP1ATF3AFT3

Genes (6): ATF3, ATF4, E2F1, FOXO1, MYC, SP1
Column: 1471-2164-11-365.nxml--Unnamed_3

Paper: PMC2900267
